Gene lists read by software from the paper's tables and supplementary files (Rummagene). Names were converted to human gene symbols, whatever the organism studied; row order is not kept.

Genes (11): ALKBH1, ALKBH2, ALKBH3, ALKBH4, ALKBH5, ALKBH6, ALKBH7, ALKBH8, FTO, SLC2A1, VEGFA
Column: 13402_2024_1004_MOESM2_ESM.docx-0-Target

Paper: PMC11996965
